Paper: PMC9617027
Gene lists read by software from the paper's tables and supplementary files (Rummagene). Names were converted to human gene symbols, whatever the organism studied; row order is not kept.

Column: 6512300.f2.docx-3-gene
Caption: Supplementary Table 1. Datasets used in this study. Supplementary Table 2. Four pathways with key genes in Molecular Signatures Database. Supplementary Table 3. The clinicopathological characteristics of TCGA-LUSC. Supplementary Table 4. The differential analysis results of five DEGs in the four pathways  Click here for additional data file
Genes (5): UPK1A SELENOV DLX2 ERAS ACTL6B
